Paper: PMC2118424
Source: Rummagene, which extracts columns of genes from supplementary tables. Genes are given as human symbols even where the study used another organism, and not in the table's order.

Column: jexpmed_jem.20061681_4.xls-Sheet1-Table_S1_Differential_gene_expression_in_CD4_TCM_and_TEM
Caption: [ Supplemental Material Index]
Genes (248): CD27, PTPRM, CD99, THAP12, FYCO1, C1QA, HEG1, ATF4, GZMB, PPIB, FRMD6, SYTL2, SMARCA4, CD37, TTK, PIM2, THEMIS2, HNRNPK, C1QC, RFX2, TCIRG1, ID2, FYN, GATA3, CLU, HLA-DPB1, PF4, STAT4, GFRA1, SYT6, EDA, GPR18, SPN, PLCL2, CALM1, FABP3, USP10, CCL3, CAD, LAPTM4A, LGALS3, PLK4, HLA-DPA1, SPOCK1, DPP4, MCM4, RALA, CHUK, TCF7, MAPK8, S100A4, ARHGEF6, ATF2, ZNF593, DLG5, ENG, TGFBR2, RRM1, VAV3, POLD2, FHIT, PON2, ING1, BAG6, CCL19, SAMHD1, CHURC1, STAU1, LGALS1, BATF, LIMS1, DDAH2, PABPC1, PES1, AGPAT5, NPY1R, TPR, PITPNB, E2F4, RAB27A, TNF, DLC1, DHCR24, CLK1, CDKN2C, IFNG, HMMR, CDKN1C, CCNL1, GZMA, IL2RG, CSTB, BPTF, IMPDH2, NUP88, BTF3, DDX5, RGS13, PRMT1, SOCS1, MAP3K3, S100A8, CYBA, TLK1, ALOX5AP, POU2F2, ALOX5, CASP3, RAMP1, PARVG, CD70, B2M, FGG, SLC20A1, UBE2A, CCL20, OAS1, PIK3R1, COL3A1, PIAS4, IDO1, LAMA5, TAP1, CARTPT, ETV5, TIAM1, MYO1E, MAP4K2, FKBP14, PSMC4, MAPK6, PNRC2, SLC2A3, CDK6, LILRA2, MED21, PABPC4, AURKA, JAML, PHKB, CKLF, TNFRSF1B, PANK3, DNAJB5, LCN2, FADS1, GRK5, CD19, TNFRSF8, CASP8, CDK13, FTL, CD58, PPM1D, HLA-G, NGFR, BEX3, PPP2R2C, PAM, MCM2, ERG, MAL, SEC23A, BIRC6, MKI67, STBD1, CD81, DMGDH, SFRP4, RAP2B, HNRNPD, RASSF2, DTYMK, NOTCH3, LTA4H, NRG1, TIMP1, CLPP, LIPA, PDGFB, E2F1, RELA, WEE1, NFIC, CORO1A, PLP2, S100B, IQGAP2, YWHAQ, RGS10, CALM3, HLA-DMB, PLPPR4, PRL, ERCC5, CHI3L2, S100A10, FEZ1, MAN2A1, RRM2, NME2, IGFBP1, FCMR, CD63, SEPTIN7, ATXN3, PPP3CC, IDUA, NCOR2, LIMK2, ZFP36L2, PRF1, IRAK1, SLC7A5, ITGA5, YARS1, GTF2F2, CAV1, IL16, OAT, CCL4, ITGA3, TCF3, INPP5D, ARL4C, IFNGR2, MSH2, FUBP3, DDX20, PRKCQ, CXCR5, GZMK, AXL, RASL12, STAT6, ITGAE, MMP14, TOP1, TARP, MAPKAPK5, ANXA1, IFIT1, GPX4, FYB1, S100A6, PLPP3, JAK2, TOP2A
